Gene lists read by software from the paper's tables and supplementary files (Rummagene). Names were converted to human gene symbols, whatever the organism studied; row order is not kept.

Genes (8): HDAC2 CHEK2 BRCA1 BRIP1 ATM BRCA2 FANCA PALB2
Column: crc-26-0477_supplementary_table_s1_suppst1.docx-0-TRIAL

Paper: PMC13656304
